Paper: PMC11529411
Source: Rummagene, which extracts columns of genes from supplementary tables. Genes are given as human symbols even where the study used another organism, and not in the table's order.

Column: TMCB_A_2387720_SM6293.docx-2-Gene_promoter
Genes (5): ATOH1, LGR5, MMP7, RPLP0, SI
